Source: Rummagene, which extracts columns of genes from supplementary tables. Genes are given as human symbols even where the study used another organism, and not in the table's order.

Genes (12): HNRNPA2B1 HNRNPAB ILF2 NPM1 NUCLEOLIN RO60 RPL10A RPL5 RPLP1 RPS12 RPS19 SNRPG
Column: gkq601.nxml--Gene_symbol
Caption: by more than one peptide were identified. Of these, 12 were known RNA-binding proteins (**Table 1**)  List of all of the known RNA-binding proteins which we observed with two or more peptide fragments in the medium (2 h after SD)HNRNPA2B1HNRPABILF2NCLNPM1RPL10ARPL5RPLP1RPS12RPS19SNRPGTROVE2

Paper: PMC2978372
